Source: Rummagene, which extracts columns of genes from supplementary tables. Genes are given as human symbols even where the study used another organism, and not in the table's order.

Genes (115): ABCA1, ABL2, ACVR1, ADCK1, AKT1, ANXA1, ANXA4, ARAF, BMPR1A, BTF3, BTF3L4, CALM1, CALM3, CANX, CBL, CDC37, CDC42BPA, CDK2, CDKN1A, CHML, COIL, CREB1, CRYBA2, CSNK2A1, CSNK2B, DAB2, DNM1, ELP1, ESR1, EWSR1, FEZ1, FSCN1, FYN, GDF9, GNAS, GORASP1, GSK3B, GTF2F1, HAP1, HLA-B, HMOX2, IKBKE, ITGB2, KEL, KIF1C, KLHL8, LGALS3, LMNB1, MAGEA11, MAP4K2, MAPK1, MAPK14, MAPK3, MAPK9, MARK1, NDUFB9, NFKBIA, PLA2G4A, POLB, PRDX4, PRDX6, PRKAA1, PRKAA2, PRKACB, PRKCA, PRKCQ, PRKCZ, PRKG1, PSMA3, PTGDR, PTPRC, RAB1A, RAB27A, RAB3A, RAB3B, RAB4A, RAB5A, RAB6A, RAB8A, RABGGTB, RAC1, RARA, RBBP6, RIMS2, RPH3AL, RPS27A, RPS6KA3, SAT1, SET, SH3GL3, SNAP25, SPN, SRSF7, STX1A, STX4, TBXA2R, TFRC, TGFBR1, TNNT3, TSC2, TTN, UNC13B, VASP, VCL, VIM, WAS, WDR33, XK, YWHAB, YWHAG, YWHAH, YWHAQ, YWHAZ, ZHX1, ZYX
Column: pone.0031015.s010.txt--RIMS2

Genes (124): ABL2, ACVR1, ADCK1, AKT1, ANXA1, ANXA4, ARAF, BMPR1A, BTF3, BTF3L4, C1GALT1C1, CALM1, CALM3, CANX, CASKIN1, CBL, CDC37, CDC42BPA, CDK2, CDKN1A, CHML, COIL, CREB1, CRYBA2, CRYBB2, CSNK2A1, CSNK2B, DAB2, DNM1, ELP1, ESR1, EWSR1, FEZ1, FSCN1, FYN, GDF9, GNAS, GOLGA4, GORASP1, GSK3B, GTF2F1, HAP1, HLA-B, HMOX2, IKBKE, INMT, ITGB2, KEL, KIF1C, KLHL8, LGALS3, LMNB1, MAGEA11, MAP4K2, MAPK1, MAPK14, MAPK3, MAPK9, MARK1, MCRS1, MYL2, NDUFB9, NDUFS1, NFKBIA, PLA2G4A, POLB, PRDX4, PRDX6, PRKAA1, PRKAA2, PRKACB, PRKCA, PRKCQ, PRKCZ, PRKG1, PRPH, PSMA3, PTGDR, PTPRC, RAB1A, RAB27A, RAB3A, RAB3B, RAB3D, RAB4A, RAB5A, RAB6A, RAB8A, RABGGTB, RAC1, RARA, RBBP6, RIMS2, RPH3AL, RPS27A, RPS6KA3, SAT1, SET, SH3GL3, SNAP25, SPN, SRSF7, STX1A, STX4, TBXA2R, TFRC, TGFBR1, TNNT3, TSC2, TTN, UBE2E1, UNC13B, VASP, VCL, VIM, WAS, WDR33, YWHAB, YWHAG, YWHAH, YWHAQ, YWHAZ, ZHX1, ZYX
Column: pone.0031015.s011.txt--ABCA1
Caption: (see Methods). The Xk_to_P-tyr-network consisted of 129 proteins and 738 interactions (Appendix S1 and **S2**)  List of all shortest paths connecting Xk to proteins whose phosphorylation in tyrosine was found altered in RBCs from McLeod patients.(TXT)  Click here for additional data file

Genes (244): AAK1, ABL1, ABL2, ACOX3, ACTB, ACTN4, ACVR1, ACVR1B, ACVR2B, ADAM28, ADCK1, ADK, AFF4, AHRR, AKT1, ALDOA, ALPK3, ANAPC5, ANAPC7, ANP32A, ANXA1, AP2A1, AP2B1, AP2M1, ARAF, ATAD3B, ATF2, ATM, ATP5F1A, ATP5F1B, ATP5F1C, ATR, AURKA, AURKB, AZI2, BCR, BMP2K, BMPR1A, BRAF, BRD3, BTK, C2CD5, CAD, CALM1, CALM3, CAMK2A, CAMK2B, CAMK2D, CAMK2G, CAMKK2, CAT, CCNH, CDC42BPA, CDK12, CDK13, CDK2, CDK3, CDK5, CDK7, CDK9, CDKN1A, CLK1, COQ8A, CREB1, CSK, CSNK1A1, CSNK1A1L, CSNK1D, CSNK1E, CSNK1G1, CSNK1G2, CSNK1G3, CSNK2A1, CSNK2A2, CSNK2B, DCK, DCTPP1, DDR1, DNM1, DOK1, DOK2, EGFR, EIF2AK1, EIF2AK4, EIF3J, EPHA2, EPHA5, EPHA7, EPHB1, EPHB2, EPHB3, EPHB4, ERBB2, EWSR1, FER, FES, FGFR1, FGR, FYN, G3BP1, GAK, GAPVD1, GFPT1, GRAMD1A, GRB2, GSK3A, GSK3B, GTF2F1, HCK, HIPK1, HRAS, HRNR, HSP90AB1, IGF1R, IKBKE, INPPL1, INSR, JAK1, JAK2, KIT, LCK, LIMK1, LIMK2, LSM14A, LYN, MAP2, MAP2K2, MAP3K11, MAP3K2, MAP3K3, MAP4K2, MAP4K5, MAPK1, MAPK14, MAPK15, MAPK3, MAPK6, MAPT, MARK1, MARK2, MARK3, MARK4, MELK, MLLT1, MNAT1, MYOC, NCF2, NCK1, NCK2, NEK11, NEK9, NLK, NQO2, NTRK1, PAK4, PDE4A, PDHA1, PDPK1, PHKG2, PIK3C2A, PIK3R1, PIP4K2C, PKMYT1, PKN1, PKN3, PLK1, PLK4, PRKAA1, PRKAA2, PRKAB1, PRKAB2, PRKACB, PRKCA, PRKCB, PRKCD, PRKCG, PRKCQ, PRKD2, PRKDC, PRKG1, PSMA3, PTK2B, PTK6, PTPN18, PTPRC, RAB3C, RAB4A, RAB5A, RAB8A, RAC1, RIMS2, RIN1, RIPK2, ROCK2, RPH3AL, RPS6KA2, RPS6KA3, RPS6KA4, RPS6KA6, SACK1A, SEC16A, SFN, SHC1, SIK2, SLK, SMURF1, SPEG, SRC, SRI, SRRM2, SSB, STK16, STX4, SUMO4, SYK, TAOK1, TAOK3, TBK1, TBKBP1, TEC, TESK2, TGFBR1, TMEM94, TMX1, TNFRSF14, TNIK, TNK1, TNK2, TRIM28, TTN, TYK2, ULK3, VASP, VCL, VIM, WASL, WEE1, YES1, YWHAB, YWHAE, YWHAG, YWHAH, YWHAQ, YWHAZ
Column: pone.0031015.s028.txt--ID
Caption: analysis we calculated the centrality score for every node of the Xk_ chorein-intersected network (**Appendix S19**)  Table of protein attributes for Appendix S10 network in the category: Node centrality indexes.(TXT)  Click here for additional data file

Genes (291): AAK1, ABL1, ABL2, ACOX3, ACTB, ACTN4, ACVR1, ACVR1B, ACVR2A, ACVR2B, ADAM28, ADCK1, ADK, AFF4, AHRR, ALDOA, ALPK3, ANAPC5, ANAPC7, ANP32A, ANXA1, ANXA4, AP2A1, AP2B1, AP2M1, ARAF, ATAD3B, ATF2, ATM, ATP5F1A, ATP5F1B, ATP5F1C, ATR, AURKA, AURKB, AZI2, BCR, BMP2K, BMPR1A, BRAF, BRD3, BTF3, BTK, C1GALT1, C1GALT1C1, C2CD5, CAD, CALCOCO1, CAMK2A, CAMK2B, CAMK2D, CAMK2G, CAMKK2, CAT, CCDC85B, CCNH, CDC42BPA, CDK12, CDK13, CDK2, CDK3, CDK5, CDK7, CDK9, CHML, CLK1, COQ8A, CRK, CRYBA2, CRYBB2, CRYBB3, CSK, CSNK1A1, CSNK1A1L, CSNK1D, CSNK1E, CSNK1G1, CSNK1G2, CSNK1G3, CSNK2A1, CSNK2A2, CSNK2B, DCK, DCTPP1, DDR1, DEAF1, DOK1, DOK2, DST, EGFR, EIF2AK1, EIF2AK4, EIF3J, ELP1, EPHA2, EPHA5, EPHA7, EPHB1, EPHB2, EPHB3, EPHB4, ERBB2, ERBB3, ERBB4, FER, FES, FEZ1, FGFR1, FGR, FRK, FYN, G3BP1, GAK, GAPVD1, GDF9, GFPT1, GNAS, GP2, GPX1, GRAMD1A, GRB2, GSK3A, GSK3B, HAP1, HCK, HIPK1, HRAS, HRNR, HSP90AB1, IGF1R, INMT, INPPL1, INSR, JAK1, JAK2, KIT, LCK, LGALS3, LIMK1, LIMK2, LMNB1, LRSAM1, LSM14A, LYN, MAP2, MAP2K2, MAP3K11, MAP3K2, MAP3K3, MAP3K4, MAP4, MAP4K2, MAP4K5, MAPK1, MAPK10, MAPK14, MAPK15, MAPK3, MAPK6, MAPK9, MAPT, MARK1, MARK2, MARK3, MARK4, MED28, MELK, MLLT1, MN1, MNAT1, MYL2, MYO5A, MYOC, NCF2, NCK1, NCK2, NDUFB9, NEK11, NEK9, NLK, NQO2, NTRK1, NUAK1, PAK2, PAK4, PCARE, PDE4A, PDHA1, PDPK1, PHKG2, PIK3C2A, PIK3R1, PIP4K2C, PKMYT1, PKN1, PKN3, PLA2G4A, PLCG1, PLK1, PLK4, PPARD, PPP1R12C, PRDX6, PRKAA1, PRKAB1, PRKAB2, PRKCA, PRKCB, PRKCD, PRKCG, PRKCQ, PRKD2, PRKDC, PRPH, PRPH2, PTK2B, PTK6, PTPN18, RAB1A, RAB26, RAB27A, RAB27B, RAB3B, RAB3D, RAB3GAP1, RAB5A, RAB8A, RABGGTB, RARA, RBBP6, RIMS2, RIN1, RIPK2, ROCK2, RPH3AL, RPS6KA2, RPS6KA3, RPS6KA4, RPS6KA6, SACK1A, SEC16A, SFN, SH3GL3, SHC1, SIK2, SLK, SMURF1, SORBS2, SPEG, SRC, SRI, SRRM2, SSB, STK11, STK16, SUMO4, SYK, TAOK1, TAOK3, TBK1, TBKBP1, TEC, TESK2, TGFBR1, TMEM94, TMX1, TNFRSF14, TNIK, TNK1, TNK2, TNNI1, TNNT3, TRIM28, TRIM63, TRIP10, TTC9B, TTN, TYK2, UBC, UBE2E1, ULK3, UNC13B, USP6, WAS, WASL, WEE1, YES1, YWHAE, YWHAG, YWHAZ, ZYX
Column: pone.0031015.s015.txt--MAGEA11
Caption: The Xk-PY_probe-FN network consisted of 316 nodes and 16702 interactions (**Appendix S6**)  Network of proteins including Xk and all proteins whose phosphorylation was found altered in RBCs from McLeod patients, expanded to the first neighbor (FN).(TXT)  Click here for additional data file

Genes (291): AAK1, ABL1, ABL2, ACOX3, ACTB, ACTN4, ACVR1, ACVR1B, ACVR2A, ACVR2B, ADAM28, ADCK1, ADK, AFF4, AHRR, ALDOA, ALPK3, ANAPC5, ANAPC7, ANP32A, ANXA1, ANXA4, AP2A1, AP2B1, AP2M1, ARAF, ATAD3B, ATF2, ATM, ATP5F1A, ATP5F1B, ATP5F1C, ATP8A2, ATR, AURKA, AURKB, AZI2, B3GNT2, BCR, BMP2K, BMPR1A, BRAF, BRD3, BTF3, BTF3L4, BTK, C1GALT1C1, C2CD5, CAD, CALCOCO1, CAMK2A, CAMK2B, CAMK2D, CAMK2G, CAMKK2, CAT, CCDC85B, CCNH, CDC42BPA, CDK12, CDK13, CDK2, CDK3, CDK5, CDK7, CDK9, CHML, CLK1, COQ8A, CRK, CRYBA2, CRYBB1, CSK, CSNK1A1, CSNK1A1L, CSNK1D, CSNK1E, CSNK1G1, CSNK1G2, CSNK1G3, CSNK2A1, CSNK2A2, CSNK2B, DCK, DCTPP1, DDR1, DEAF1, DOK1, DOK2, DST, EGFR, EIF2AK1, EIF2AK4, EIF3J, ELP1, EPHA2, EPHA5, EPHA7, EPHB1, EPHB2, EPHB3, EPHB4, ERBB2, ERBB3, ERBB4, FER, FES, FGFR1, FGR, FRK, FYN, G3BP1, GAK, GAPVD1, GDF9, GFPT1, GP2, GRAMD1A, GRB2, GSK3A, GSK3B, HAP1, HCK, HIPK1, HNF4G, HRAS, HRNR, HSP90AB1, IGF1R, IMMT, INPPL1, INSR, JAK1, JAK2, KIT, KLHL8, KRT15, LCK, LGALS3, LIMK1, LIMK2, LMNB1, LRSAM1, LSM14A, LYN, MAGEA11, MAP2, MAP2K2, MAP3K11, MAP3K2, MAP3K3, MAP3K4, MAP4, MAP4K2, MAP4K5, MAPK1, MAPK10, MAPK14, MAPK15, MAPK3, MAPK6, MAPK9, MAPT, MARK1, MARK2, MARK3, MARK4, MED28, MELK, MLLT1, MN1, MNAT1, MYL2, MYO5A, MYOC, NCF2, NCK1, NCK2, NDUFB9, NEK11, NEK9, NLK, NQO2, NTRK1, NUAK1, OPN3, PAK2, PAK4, PDE4A, PDHA1, PDPK1, PHKG2, PIK3C2A, PIK3R1, PIP4K2C, PKMYT1, PKN1, PKN3, PLA2G4A, PLCG1, PLK1, PLK4, PPARD, PPP1R12C, PPP4C, PRDX4, PRDX6, PRKAA1, PRKAB1, PRKAB2, PRKCA, PRKCB, PRKCD, PRKCG, PRKCQ, PRKD2, PRKDC, PRKG1, PRPH, PTGDR, PTK2B, PTK6, PTPN18, RAB1A, RAB27A, RAB3A, RAB3C, RAB5A, RAB6A, RAB8A, RABGGTB, RARA, RIMS2, RIN1, RIPK2, ROCK2, RPH3AL, RPS6KA2, RPS6KA3, RPS6KA4, RPS6KA6, SACK1A, SEC16A, SFN, SH3GL3, SHC1, SIK2, SIVA1, SLK, SMURF1, SORBS2, SPEG, SRC, SRI, SRRM2, SSB, STK11, STK16, SUMO4, SYK, TAOK1, TAOK3, TBK1, TBKBP1, TEC, TESK2, TGFBR1, TMEM94, TMX1, TNFRSF14, TNIK, TNK1, TNK2, TNNI1, TNNT3, TRIM28, TRIM63, TRIP10, TRIP13, TTN, TYK2, UBC, ULK3, WAS, WASL, WEE1, YES1, YWHAE, YWHAG, YWHAZ, ZYX
Column: pone.0031015.s015.txt--MED28

Genes (241): AAK1, ABL1, ABL2, ACOX3, ACTB, ACTN4, ACVR1, ACVR1B, ACVR2B, ADAM28, ADCK1, ADK, AFF4, AHRR, AKT1, ALDOA, ALPK3, ANAPC5, ANAPC7, ANP32A, ANXA1, AP2A1, AP2B1, AP2M1, ARAF, ATAD3B, ATF2, ATM, ATP5F1A, ATP5F1B, ATP5F1C, ATR, AURKA, AURKB, AZI2, BCR, BMP2K, BMPR1A, BRAF, BRD3, BTK, C2CD5, CAD, CALM1, CALM3, CAMK2A, CAMK2B, CAMK2D, CAMK2G, CAMKK2, CAT, CCNH, CDC42BPA, CDK12, CDK13, CDK2, CDK3, CDK5, CDK7, CDK9, CDKN1A, CLK1, COQ8A, CREB1, CSK, CSNK1A1, CSNK1A1L, CSNK1D, CSNK1E, CSNK1G1, CSNK1G2, CSNK1G3, CSNK2A1, CSNK2A2, CSNK2B, DCK, DCTPP1, DDR1, DNM1, DOK1, DOK2, EGFR, EIF2AK1, EIF2AK4, EIF3J, EPHA2, EPHA5, EPHA7, EPHB1, EPHB2, EPHB3, EPHB4, ERBB2, EWSR1, FER, FES, FGFR1, FGR, FYN, G3BP1, GAK, GAPVD1, GFPT1, GRAMD1A, GRB2, GSK3A, GSK3B, GTF2F1, HCK, HIPK1, HRAS, HRNR, HSP90AB1, IGF1R, IKBKE, INPPL1, INSR, JAK1, JAK2, KIT, LCK, LIMK1, LIMK2, LSM14A, LYN, MAP2, MAP2K2, MAP3K11, MAP3K2, MAP3K3, MAP4K2, MAP4K5, MAPK1, MAPK14, MAPK15, MAPK3, MAPK6, MAPT, MARK1, MARK2, MARK3, MARK4, MELK, MLLT1, MNAT1, MYOC, NCF2, NCK1, NCK2, NEK11, NEK9, NLK, NQO2, NTRK1, PAK4, PDE4A, PDHA1, PDPK1, PHKG2, PIK3C2A, PIK3R1, PIP4K2C, PKMYT1, PKN1, PKN3, PLK1, PLK4, PRKAA1, PRKAA2, PRKAB1, PRKAB2, PRKACB, PRKCA, PRKCB, PRKCD, PRKCG, PRKCQ, PRKD2, PRKDC, PRKG1, PTK2B, PTK6, PTPN18, PTPRC, RAB4A, RAB8A, RAC1, RIMS2, RIN1, RIPK2, ROCK2, RPH3AL, RPS6KA2, RPS6KA3, RPS6KA4, RPS6KA6, SACK1A, SEC16A, SFN, SHC1, SIK2, SLK, SMURF1, SPEG, SRC, SRI, SRRM2, SSB, STK16, STX4, SUMO4, SYK, TAOK1, TAOK3, TBK1, TBKBP1, TEC, TESK2, TGFBR1, TMEM94, TMX1, TNFRSF14, TNIK, TNK1, TNK2, TRIM28, TTN, TYK2, ULK3, VASP, VCL, VIM, WASL, WEE1, YES1, YWHAB, YWHAE, YWHAG, YWHAH, YWHAQ, YWHAZ
Column: pone.0031015.s019.txt--MAPT
Caption: interactomic network component. This Xk_ chorein-intersected network consisted of 249 nodes and 16131 interactions (**Appendix S10**)  Connected network derived from the intersection between Appendix S8 and Appendix S9 networks. This network only includes proteins relevant to both McLeod and ChAc RBCs phenotypes.(TXT)  Click here for additional data file

Genes (243): AAK1, ABL1, ABL2, ACOX3, ACTB, ACTN4, ACVR1, ACVR1B, ACVR2B, ADAM28, ADCK1, ADK, AFF4, AHRR, AKT1, ALDOA, ALPK3, ANAPC5, ANAPC7, ANP32A, ANXA1, AP2A1, AP2B1, AP2M1, ARAF, ATAD3B, ATF2, ATM, ATP5F1A, ATP5F1B, ATP5F1C, ATR, AURKA, AURKB, AZI2, BCR, BMP2K, BMPR1A, BRAF, BRD3, BTK, C2CD5, CAD, CALM1, CALM3, CAMK2A, CAMK2B, CAMK2D, CAMK2G, CAMKK2, CAT, CCNH, CDC42BPA, CDK12, CDK13, CDK2, CDK3, CDK5, CDK7, CDK9, CDKN1A, CLK1, COQ8A, CREB1, CSK, CSNK1A1, CSNK1A1L, CSNK1D, CSNK1E, CSNK1G1, CSNK1G2, CSNK1G3, CSNK2A1, CSNK2A2, CSNK2B, DCK, DCTPP1, DDR1, DNM1, DOK1, DOK2, EGFR, EIF2AK1, EIF2AK4, EIF3J, EPHA2, EPHA5, EPHA7, EPHB1, EPHB2, EPHB3, EPHB4, ERBB2, EWSR1, FER, FES, FGFR1, FGR, FYN, G3BP1, GAK, GAPVD1, GFPT1, GRAMD1A, GRB2, GSK3A, GSK3B, HCK, HIPK1, HRAS, HRNR, HSP90AB1, IGF1R, IKBKE, INPPL1, INSR, JAK1, JAK2, KIT, LCK, LIMK1, LIMK2, LSM14A, LYN, MAP2, MAP2K2, MAP3K11, MAP3K2, MAP3K3, MAP4K2, MAP4K5, MAPK1, MAPK14, MAPK15, MAPK3, MAPK6, MAPT, MARK1, MARK2, MARK3, MARK4, MELK, MLLT1, MNAT1, MYOC, NCF2, NCK1, NCK2, NEK11, NEK9, NLK, NQO2, NTRK1, PAK4, PDE4A, PDHA1, PDPK1, PHKG2, PIK3C2A, PIK3R1, PIP4K2C, PKMYT1, PKN1, PKN3, PLK1, PLK4, PRKAA1, PRKAA2, PRKAB1, PRKAB2, PRKACB, PRKCA, PRKCB, PRKCD, PRKCG, PRKCQ, PRKD2, PRKDC, PRKG1, PSMA3, PTK2B, PTK6, PTPN18, PTPRC, RAB3C, RAB4A, RAB5A, RAB8A, RAC1, RIMS2, RIN1, RIPK2, ROCK2, RPH3AL, RPS6KA2, RPS6KA3, RPS6KA4, RPS6KA6, SACK1A, SEC16A, SFN, SHC1, SIK2, SLK, SMURF1, SPEG, SRC, SRI, SRRM2, SSB, STK16, STX4, SUMO4, SYK, TAOK1, TAOK3, TBK1, TBKBP1, TEC, TESK2, TGFBR1, TMEM94, TMX1, TNFRSF14, TNIK, TNK1, TNK2, TRIM28, TTN, TYK2, ULK3, VASP, VCL, VIM, WASL, WEE1, YES1, YWHAB, YWHAE, YWHAG, YWHAH, YWHAQ, YWHAZ
Column: pone.0031015.s019.txt--CAMK2A

Genes (874): A2M, AAK1, AARS1, ABL1, ABL2, ABRA, ACOX3, ACP1, ACTA1, ACTB, ACTC1, ACTG1, ACTL6A, ACTN1, ACTN3, ACTN4, ACTR2, ACVR1, ACVR1B, ACVR2B, ACVRL1, ADAM28, ADCK1, ADD1, ADK, AFDN, AFF4, AHRR, AK2, AKT1, ALCAM, ALDH1A3, ALDOA, ALOX5, ALPK3, ALPP, AMOTL2, ANAPC2, ANAPC5, ANAPC7, ANK1, ANK2, ANKZF1, ANP32A, ANXA1, ANXA2, ANXA6, AP1G1, AP2A1, AP2B1, AP2M1, APBB1, APP, AR, ARAF, ARF6, ARHGAP1, ARHGAP24, ARHGAP4, ARID1A, ARID2, ARL15, ARL8B, ARPC1B, ARPC2, ASAH1, ATAD3B, ATF1, ATF2, ATF7IP, ATM, ATN1, ATP1A1, ATP1B1, ATP5F1A, ATP5F1B, ATP5F1C, ATP5MG, ATP5PO, ATP6V0D1, ATP6V1A, ATP6V1B2, ATP6V1E1, ATR, ATXN1, AURKA, AURKB, AZI2, AZU1, BAD, BARD1, BBS4, BCAM, BCAR1, BCL2, BCL2L1, BCR, BIRC5, BIRC6, BLOC1S6, BMP2K, BMPR1A, BMPR1B, BPGM, BRAF, BRCA1, BRCA2, BRD3, BRD8, BTBD2, BTK, BUB1, BUB1B, C2CD2L, C2CD5, CA2, CABIN1, CACYBP, CAD, CALM1, CALM3, CALR, CAMK1, CAMK2A, CAMK2B, CAMK2D, CAMK2G, CAMK4, CAMKK1, CAMKK2, CAP1, CAPN6, CAPZA1, CAPZB, CASK, CASP3, CAT, CAV1, CAV2, CBR1, CCN2, CCNA2, CCNB1, CCNB2, CCND3, CCNF, CCNH, CCT2, CCT3, CCT4, CCT5, CCT6A, CCT7, CCT8, CD4, CD44, CD47, CDC20, CDC25C, CDC42BPA, CDC7, CDCA8, CDH6, CDK12, CDK13, CDK14, CDK2, CDK3, CDK4, CDK5, CDK5R2, CDK7, CDK9, CDKN1A, CDKN2A, CDKN3, CELSR1, CENPA, CFL1, CFL2, CHEK2, CIB1, CIT, CKMT1A, CLIC1, CLIC4, CLK1, CLNS1A, CLTA, CLTCL1, COQ8A, CORO1A, COX5B, CPAP, CPNE1, CPNE2, CPNE4, CREB1, CRYAB, CSK, CSNK1A1, CSNK1A1L, CSNK1D, CSNK1E, CSNK1G1, CSNK1G2, CSNK1G3, CSNK2A1, CSNK2A2, CSNK2B, CSRP1, CSRP3, CSTB, CTSG, CTTN, CUEDC2, CYCS, CYFIP1, CYP11A1, CYP19A1, DAD1, DCK, DCTN1, DCTPP1, DCX, DDOST, DDR1, DDX1, DDX3X, DDX5, DES, DHRS2, DHX9, DISC1, DLD, DLG1, DLST, DMAP1, DMTN, DNAH1, DNAJB1, DNASE1, DNM1, DOK1, DOK2, DRD2, DRD3, DSTN, DYNC1H1, DYNC1I1, DYNLL1, DYNLRB1, ECHS1, EEF1A1, EEF1B2, EEF2, EGFR, EIF1B, EIF2AK1, EIF2AK4, EIF3B, EIF3C, EIF3D, EIF3E, EIF3G, EIF3H, EIF3I, EIF3J, EIF3K, EIF3M, EIF4A2, EIF4G1, EIF4G3, ELOC, EMD, ENAH, ENO1, EP400, EPB41, EPB41L1, EPB41L2, EPB41L3, EPB42, EPC1, EPC2, EPHA2, EPHA5, EPHA7, EPHB1, EPHB2, EPHB3, EPHB4, ERBB2, EWSR1, EZR, FABP5, FARSB, FASN, FBL, FER, FES, FGFR1, FGR, FHL1, FHL3, FKBP1A, FKBP2, FLII, FLNA, FMR1, FYN, G3BP1, G6PD, GAK, GAPDH, GAPVD1, GAS7, GBA1, GDI1, GFAP, GFPT1, GLB1, GNA12, GNAI2, GOT2, GRAMD1A, GRB2, GRIA1, GRM1, GSK3A, GSK3B, GSN, GSS, GTF2F1, GUSB, H3C1, HADHA, HCK, HDAC5, HDAC9, HIGD1A, HIPK1, HNRNPA2B1, HNRNPH1, HNRNPU, HOXC10, HPRT1, HRAS, HRNR, HSP90AA1, HSP90AB1, HSPA1A, HSPA1B, HSPA5, HSPA8, HSPB1, HSPD1, HSPE1, HSPH1, HTT, IARS2, ICAM1, IGF1R, IKBKE, INA, INCENP, ING3, INPPL1, INSR, IQGAP1, IRF3, IRS1, IRS2, ITPR1, ITPR3, JAK1, JAK2, KAT5, KEAP1, KIF20A, KIF23, KIT, KPNA1, KPNA2, KPNA6, KPNB1, KRAS, KRIT1, KRT10, KRT8, L1CAM, LAMA4, LAMTOR5, LASP1, LCK, LDHA, LGALS13, LGALS4, LGALS9, LIMK1, LIMK2, LMNA, LRPPRC, LRRC59, LSM14A, LYN, MAOA, MAP1B, MAP2, MAP2K1, MAP2K2, MAP3K11, MAP3K14, MAP3K2, MAP3K3, MAP3K5, MAP4K2, MAP4K5, MAPK1, MAPK14, MAPK15, MAPK3, MAPK6, MAPRE1, MAPT, MARCKS, MARK1, MARK2, MARK3, MARK4, MBP, MCC, MCM2, MCM3, MCM6, MCM7, MDH1, MDM2, MEF2C, MELK, MIF, MKI67, MLLT1, MME, MMP14, MNAT1, MORF4L1, MPO, MPP1, MRGBP, MTHFD1, MTPN, MX1, MYC, MYH1, MYH10, MYH9, MYL1, MYL12A, MYL6, MYO18B, MYO1E, MYOC, NANS, NBPF3, NCALD, NCAM1, NCAPD2, NCF1, NCF2, NCK2, NCKAP1, NDC80, NDRG1, NEBL, NEFL, NEK11, NEK9, NEXN, NF1, NFASC, NLK, NME2, NONO, NOS1, NOS2, NPAT, NPPA, NQO2, NR1H4, NRAP, NRAS, NRCAM, NSF, NSMAF, NTRK1, NUCLEOLIN, NUF2, NUMA1, NUP155, OBSCN, OCA2, ODC1, OGDH, P2RX7, PABPC1, PAFAH1B2, PAFAH1B3, PAICS, PAK1, PAK4, PARVA, PBRM1, PCBD1, PCDHA4, PCMT1, PCNA, PCYT1A, PCYT1B, PDE4A, PDHA1, PDHB, PDIA2, PDK3, PDLIM5, PDPK1, PEBP1, PEX5, PFDN1, PFDN2, PFDN4, PFDN5, PFDN6, PFN1, PFN2, PGAM1, PGK1, PHACTR4, PHB1, PHB2, PHKG2, PIK3C2A, PIK3CA, PIK3CG, PIN1, PIN4, PIP4K2A, PIP4K2C, PKM, PKMYT1, PKN1, PKN3, PKNOX1, PLCE1, PLD1, PLD2, PLEC, PLK1, PLK3, PLK4, POLR2A, POU2F1, POU2F2, PPIA, PPM1E, PPM1F, PPP1CA, PPP1R9A, PPP1R9B, PPP2R5C, PPP3CB, PPP3CC, PPP3R1, PRDX1, PRKAA1, PRKAA2, PRKAB1, PRKAB2, PRKACA, PRKACB, PRKCA, PRKCB, PRKCD, PRKCE, PRKCG, PRKCI, PRKCQ, PRKD2, PRKDC, PRKG1, PRTN3, PSAP, PSAT1, PSMA1, PSMA3, PSMA4, PSMA6, PSMA7, PSMB1, PSMB3, PSMB5, PSMB7, PSMC4, PSMD1, PSMD11, PSME3, PTEN, PTK2, PTK2B, PTK6, PTN, PTPN11, PTPN18, PTPRC, PXN, RAB10, RAB2A, RAB37, RAB3C, RAB4A, RAB5A, RAB5C, RAB8A, RAB8B, RAC1, RAC2, RACGAP1, RACK1, RAF1, RALGDS, RAN, RANBP1, RAP1GDS1, RAP2A, RAPGEF1, RASA1, RASA4, RASGRF1, RASGRP1, RASGRP2, RASGRP3, RASSF5, RB1, RCC2, RDX, REL, RGL1, RGL2, RHAG, RHOA, RHOD, RIMS1, RIMS2, RIN1, RIPK2, ROCK2, ROS1, RPA2, RPH3A, RPH3AL, RPL11, RPL18, RPL22, RPL28, RPL38, RPL5, RPL6, RPL7, RPL7A, RPLP0, RPLP1, RPS10, RPS12, RPS13, RPS18, RPS19, RPS2, RPS20, RPS21, RPS24, RPS3A, RPS4X, RPS6, RPS6KA2, RPS6KA3, RPS6KA4, RPS6KA6, RPS7, RPS8, RPS9, RPSA, RUVBL1, RUVBL2, S100A11, S100A6, S100A9, SACK1A, SAR1A, SCARB2, SCP2, SEC13, SEC14L1, SEC16A, SEPTIN1, SERPINB9, SESN1, SETD4, SFN, SGK1, SGO1, SGSM2, SHBG, SHC1, SHOC2, SIAH1, SIK2, SLC12A2, SLC25A5, SLC25A6, SLC2A1, SLC2A4, SLC3A2, SLC4A1, SLC4A2, SLC4A3, SLC4A4, SLC4A8, SLC8A1, SLC8A3, SLC9A1, SLK, SMAD3, SMAD4, SMAD9, SMARCA4, SMARCB1, SMARCC1, SMARCC2, SMARCD1, SMARCE1, SMURF1, SMURF2, SNCA, SNRNP200, SNRPD2, SNU13, SNX3, SOS1, SPEG, SPTA1, SPTAN1, SPTB, SPTBN1, SPTBN2, SRC, SRI, SRP9, SRPK1, SRRM2, SSB, SSH1, SSH2, SSH3, SSRP1, STAU1, STIP1, STK16, STK4, STS, STUB1, STX12, STX4, STXBP1, SUMO4, SYK, SYN1, SYN2, SYNCRIP, SYNGAP1, SYNJ2BP, TACC1, TANC1, TAOK1, TAOK3, TBK1, TBKBP1, TBL3, TCP1, TEC, TESK2, TGFBR1, TGM2, TIAM1, TJP1, TJP2, TK1, TLN1, TLR10, TMEM33, TMEM94, TMSB4X, TMX1, TNFRSF14, TNFRSF1B, TNIK, TNK1, TNK2, TNNI2, TNPO1, TNS1, TP53, TPI1, TPM1, TPM2, TPM3, TPP1, TPPP, TPT1, TRAF1, TRIM28, TRIOBP, TRIP13, TRRAP, TSC1, TTK, TTN, TUBA1A, TUBA1C, TUBA4A, TUBB, TUFM, TXN, TXNDC17, TYK2, U2AF1, U2AF2, UBA1, UBE2A, UBE2B, UBE2I, UBE2L3, UBE2V1, UBE3A, UCHL1, ULK3, VAMP3, VARS2, VASP, VBP1, VCL, VDAC1, VDAC2, VDAC3, VIM, VRK1, VSNL1, WASF1, WASF2, WASF3, WASL, WEE1, XPO1, XPO6, XRCC1, YBX1, YEATS4, YES1, YWHAB, YWHAE, YWHAG, YWHAH, YWHAQ, YWHAZ, ZCCHC4
Column: pone.0031015.s016.txt--GRIA1
Caption: 16702 interactions (Appendix S6); the chorein-PY_probe-FN network consisted of 930 nodes and 30351 interactions (**Appendix S7**)  Network of proteins including chorein and all proteins whose phosphorylation was found altered in RBCs from ChAc patients, expanded to the first neighbor (FN).(TXT)  Click here for additional data file

Genes (890): A2M, AAK1, AARS1, ABL1, ABL2, ACOX3, ACP1, ACTA1, ACTB, ACTC1, ACTG1, ACTL6A, ACTN1, ACTN3, ACTN4, ACTR2, ACVR1, ACVR1B, ACVR2B, ACVRL1, ADAM28, ADCK1, ADD1, ADK, AFDN, AFF4, AHRR, AK2, AKT1, ALCAM, ALDOA, ALOX5, ALPK3, ALPP, ANAPC2, ANAPC5, ANAPC7, ANK1, ANK2, ANKZF1, ANP32A, ANXA1, ANXA2, ANXA6, AP1G1, AP2A1, AP2B1, AP2M1, APBB1, APOD, APP, AR, ARAF, ARF6, ARHGAP1, ARHGAP24, ARHGAP4, ARID1A, ARID2, ARL8B, ARPC1B, ARPC2, ASAH1, ATAD3B, ATF1, ATF2, ATF7IP, ATM, ATN1, ATP1A1, ATP5F1A, ATP5F1B, ATP5F1C, ATP5MG, ATP5PO, ATP6V0D1, ATP6V1A, ATP6V1B2, ATP6V1E1, ATR, ATXN1, AURKA, AURKB, AZI2, AZU1, BAD, BARD1, BBS1, BBS4, BCAM, BCAR1, BCL2, BCL2L1, BCR, BIRC5, BIRC6, BLOC1S4, BLOC1S6, BMP2K, BMPR1A, BMPR1B, BORCS5, BPGM, BRAF, BRCA1, BRCA2, BRD3, BRD8, BTBD2, BTK, BUB1, BUB1B, C2CD5, CA2, CABIN1, CACYBP, CAD, CALB1, CALM1, CALM3, CALR, CAMK1, CAMK2A, CAMK2B, CAMK2D, CAMK2G, CAMK4, CAMKK1, CAMKK2, CAP1, CAPN6, CAPZA1, CAPZB, CASK, CASP3, CAT, CAV1, CAV2, CBR1, CCN2, CCNA2, CCNB1, CCNB2, CCND3, CCNF, CCNH, CCT2, CCT3, CCT4, CCT5, CCT6A, CCT7, CCT8, CD4, CD44, CD47, CDC20, CDC25C, CDC42BPA, CDC7, CDCA8, CDH19, CDK12, CDK13, CDK14, CDK2, CDK3, CDK4, CDK5, CDK5R2, CDK7, CDK9, CDKN1A, CDKN2A, CDKN3, CENPA, CFL1, CFL2, CHEK2, CIB1, CIT, CKMT1A, CLIC1, CLIC4, CLK1, CLNS1A, CLTA, CLTCL1, CNN2, COPZ1, COQ8A, CORO1A, COX5B, CPAP, CPNE1, CPNE4, CREB1, CRYAB, CSK, CSNK1A1, CSNK1A1L, CSNK1D, CSNK1E, CSNK1G1, CSNK1G2, CSNK1G3, CSNK2A1, CSNK2A2, CSNK2B, CSRP1, CSRP3, CSTB, CTSG, CTTN, CUEDC2, CYCS, CYFIP1, CYP11A1, CYP19A1, DAD1, DCK, DCTN1, DCTPP1, DCX, DDOST, DDR1, DDX1, DDX3X, DDX5, DES, DHRS2, DHX9, DISC1, DISP3, DLD, DLG1, DLST, DMAP1, DMTN, DNAH1, DNAJB1, DNASE1, DNM1, DOK1, DOK2, DRD2, DRD3, DSTN, DYNC1H1, DYNC1I1, DYNC1LI2, DYNLL1, DYNLRB1, ECHS1, EEF1A1, EEF1B2, EEF2, EGFR, EIF1, EIF1B, EIF2AK1, EIF2AK4, EIF3B, EIF3C, EIF3D, EIF3E, EIF3G, EIF3H, EIF3I, EIF3J, EIF3K, EIF3M, EIF4A2, EIF4G1, EIF4G3, ELOC, EMD, ENAH, ENO1, EP400, EPB41, EPB41L1, EPB41L2, EPB41L3, EPB42, EPC1, EPC2, EPHA2, EPHA5, EPHA7, EPHB1, EPHB2, EPHB3, EPHB4, ERBB2, EWSR1, EZR, FABP5, FARSB, FASN, FBL, FER, FES, FGFR1, FGR, FHL1, FHL3, FKBP1A, FKBP2, FKBP6, FLII, FLNA, FMR1, FRMPD4, FYN, G3BP1, G6PD, GAK, GAPDH, GAPVD1, GAS7, GBA1, GDI1, GFAP, GFPT1, GLB1, GLO1, GNA12, GNAI2, GOT2, GRAMD1A, GRB2, GRIA1, GRM1, GSK3A, GSK3B, GSN, GSS, GTF2F1, GUSB, GYPC, H3C1, H3C10, HADHA, HCK, HDAC5, HDAC9, HIPK1, HNF4G, HNRNPA2B1, HNRNPAB, HNRNPH1, HNRNPU, HOXC10, HPRT1, HRAS, HRNR, HSD17B4, HSP90AA1, HSP90AB1, HSPA1A, HSPA1B, HSPA5, HSPA8, HSPB1, HSPD1, HSPE1, HSPH1, HTT, IARS2, ICAM1, IGF1R, IKBKE, INA, INCENP, ING3, INPPL1, INSR, IQGAP1, IRF3, IRS1, IRS2, ITPR1, ITPR3, JAK1, JAK2, KAT5, KIF20A, KIF23, KIT, KPNA1, KPNA2, KPNA6, KPNB1, KRAS, KRIT1, KRT10, KRT8, L1CAM, LAMA4, LAMTOR5, LASP1, LCK, LDHA, LGALS4, LGALS9, LIMK1, LIMK2, LMNA, LMOD1, LRPPRC, LRRC59, LSM14A, LYN, MAOA, MAP1B, MAP2, MAP2K1, MAP2K2, MAP3K11, MAP3K14, MAP3K2, MAP3K3, MAP3K5, MAP4K2, MAP4K5, MAPK1, MAPK14, MAPK15, MAPK3, MAPK6, MAPRE1, MAPT, MARCKS, MARK1, MARK2, MARK3, MARK4, MBP, MCC, MCM2, MCM3, MCM6, MCM7, MDH1, MDM2, MEF2C, MELK, MIF, MKI67, MLLT1, MME, MNAT1, MORF4L1, MPO, MPP1, MRGBP, MRPL57, MTHFD1, MTPN, MX1, MYC, MYH1, MYH10, MYH9, MYL1, MYL12A, MYL6, MYO1E, MYOC, NANS, NBPF3, NCALD, NCAM1, NCAPD2, NCF1, NCF2, NCK2, NCKAP1, NDC80, NDRG1, NEFL, NEK1, NEK11, NEK3, NEK9, NEXN, NF1, NFASC, NLK, NME2, NONO, NOS1, NOS2, NPAT, NQO2, NR1H4, NRAP, NRAS, NRCAM, NSF, NSMAF, NSUN2, NT5E, NTRK1, NUCLEOLIN, NUF2, NUMA1, NUP155, OBSCN, ODC1, OGDH, OSTF1, P2RX7, PABPC1, PAFAH1B2, PAFAH1B3, PAICS, PAK1, PAK4, PARVA, PBRM1, PCDHA4, PCMT1, PCNA, PCYT1B, PDE4A, PDHA1, PDHB, PDIA2, PDK3, PDLIM5, PDPK1, PEBP1, PEX5, PFAS, PFDN1, PFDN2, PFDN4, PFDN5, PFDN6, PFN1, PFN2, PGAM1, PGK1, PGK2, PGM1, PHB1, PHB2, PHKG2, PIK3C2A, PIK3CA, PIK3CG, PIN1, PIN4, PIP4K2A, PIP4K2C, PKM, PKMYT1, PKN1, PKN3, PLCE1, PLD1, PLD2, PLEC, PLK1, PLK3, PLK4, POLR2A, POU2F1, POU2F2, PPIA, PPM1E, PPM1F, PPP1CA, PPP1R9A, PPP1R9B, PPP2R5C, PPP3CB, PPP3CC, PPP3R1, PRDX1, PRKAA1, PRKAA2, PRKAB1, PRKAB2, PRKACA, PRKACB, PRKCA, PRKCB, PRKCD, PRKCE, PRKCG, PRKCI, PRKCQ, PRKD2, PRKDC, PRKG1, PROCR, PRTN3, PSAP, PSAT1, PSMA1, PSMA3, PSMA4, PSMA6, PSMA7, PSMB1, PSMB3, PSMB5, PSMB7, PSMC4, PSMD1, PSMD11, PSME3, PTEN, PTK2, PTK2B, PTK6, PTN, PTOV1, PTPN11, PTPN18, PTPRC, PXN, QRICH2, RAB10, RAB11B, RAB2A, RAB37, RAB3C, RAB4A, RAB5A, RAB5C, RAB8A, RAB8B, RAC1, RAC2, RACGAP1, RACK1, RAF1, RALGDS, RAN, RANBP1, RAP1GDS1, RAP2A, RAPGEF1, RASA1, RASA4, RASGRF1, RASGRP1, RASGRP3, RASSF5, RB1, RCC2, RDX, REL, RGL1, RGL2, RHAG, RHOA, RHOD, RIMS1, RIMS2, RIN1, RIPK2, ROCK2, ROS1, RPA2, RPH3A, RPH3AL, RPL11, RPL18, RPL22, RPL28, RPL38, RPL5, RPL6, RPL7, RPL7A, RPLP0, RPLP1, RPS10, RPS12, RPS13, RPS18, RPS19, RPS2, RPS20, RPS21, RPS24, RPS3A, RPS4X, RPS6, RPS6KA2, RPS6KA3, RPS6KA4, RPS6KA6, RPS7, RPS8, RPS9, RPSA, RRN3, RUVBL1, RUVBL2, S100A11, S100A6, S100A9, SACK1A, SAR1A, SCARB2, SCN10A, SCP2, SEC13, SEC16A, SEPTIN8, SERPINB9, SESN1, SESN2, SESN3, SETD4, SFN, SGK1, SGO1, SHBG, SHC1, SHOC2, SIAH1, SIK2, SLC12A2, SLC25A5, SLC25A6, SLC2A1, SLC2A4, SLC3A2, SLC4A1, SLC4A2, SLC4A3, SLC4A4, SLC8A1, SLC8A3, SLC9A1, SLK, SMAD3, SMAD4, SMAD9, SMARCA4, SMARCB1, SMARCC1, SMARCC2, SMARCD1, SMARCE1, SMURF1, SMURF2, SNCA, SNRNP200, SNRPD2, SNU13, SNX3, SOS1, SPEG, SPINK7, SPTA1, SPTAN1, SPTB, SPTBN1, SPTBN2, SRC, SRI, SRP9, SRPK1, SRRM2, SSB, SSH1, SSH3, SSRP1, STAU1, STIP1, STK16, STK4, STS, STUB1, STX12, STX4, STXBP1, SUMO4, SYK, SYN1, SYN2, SYNCRIP, SYNGAP1, SYNJ2BP, TACC1, TAGLN2, TANC1, TAOK1, TAOK3, TBK1, TBKBP1, TBL3, TCP1, TEC, TESK2, TGFBR1, TGM2, TIAM1, TIMM13, TJP1, TJP2, TK1, TLN1, TLR10, TMEM33, TMEM94, TMSB4X, TMX1, TNFRSF14, TNFRSF1B, TNIK, TNK1, TNK2, TNNI2, TNPO1, TNS1, TP53, TPI1, TPM1, TPM2, TPM3, TPP1, TPPP, TPT1, TRAF1, TRIM28, TRIOBP, TRIP13, TRRAP, TSC1, TSN, TTK, TTN, TUBA1A, TUBA1C, TUBA4A, TUBB, TUFM, TXN, TXNDC17, TYK2, U2AF1, U2AF2, UBA1, UBE2A, UBE2B, UBE2I, UBE2L3, UBE2V1, UBE3A, UCHL1, ULK3, VAMP3, VARS1, VARS2, VASP, VBP1, VCL, VDAC1, VDAC2, VDAC3, VIM, VRK1, VSNL1, WASF1, WASF2, WASF3, WASL, WEE1, XDH, XPO1, XPO6, XRCC1, YBX1, YEATS4, YES1, YWHAB, YWHAE, YWHAG, YWHAH, YWHAQ, YWHAZ
Column: pone.0031015.s016.txt--EPB41L2

Paper: PMC3280254 (part 2 of 2)
